Paper: PMC8036077
Source: Rummagene, which extracts columns of genes from supplementary tables. Genes are given as human symbols even where the study used another organism, and not in the table's order.

Column: medi-100-e24969-s003.xlsx-Sheet1-cluster_1
Genes (198): ABCA8, ABCC8, ACKR1, ADCYAP1, ADGRV1, ADH1B, ANGPTL7, ANKS1B, AOX1, APOH, ARHGAP27, ART4, ASF1B, ASPNAT, AURKB, BEX1, BIRC5, BRSK2, BUB1, C7, CABP7, CARTPT, CBLN1, CBLN4, CCKBR, CCL14, CCL19, CCNB2, CD36, CDC20, CDC25C, CDC45, CDCA2, CDCA5, CDCA8, CDH22, CDK1, CDT1, CENPA, CENPF, CENPM, CFAP73, CFC1B, CHRDL1, CHST6, CHST9, CIROZ, CKAP2L, COL7A1, CRH, CRIP1, CRYBG2, CTNND2, DCST2, DEPDC1, DEPDC1B, DIAPH3, DLK1, DSCAML1, E2F1, ECM1, EFNA3, ELAPOR1, ENAM, ERO1B, ESPL1, ESPN, EXO1, FABP4, FANCA, FFAR1, FLT3, FOXH1, FOXM1, FXYD2, FYB2, G6PC2, GAD2, GC, GDPD3, GHRL, GJB2, GTSE1, HES2, HOXB5, HOXB6, HOXB8, HS6ST3, IAPP, ID1, IGF1, IGFL3, IRX5, KCNK16, KCNK3, KCNQ2, KIF14, KIF15, KIF18A, KIF18B, KIF1A, KIF23, KIF2C, KIF4A, KIFC1, KIRREL2, KLB, LIME1, LRRTM3, LY6G6C, MADCAM1, MBOAT4, MCM10, MELK, MFSD2A, MMRN1, MNMIP1, MTUS2, MYT1L, NCAPG, NEURL1, NEUROD1, NKX6-1, NOXO1, NPHS1, NR0B1, NRCAM, NSG2, NTRK2, NUF2, OGDHL, OIP5, ORC6, PAK3, PAK5, PAPPA2, PBK, PHYHIPL, PI16, PIMREG, PKMYT1, PLA2G2D, PLK1, PNCK, POLQ, PRPH, PSORS1C1, RAD51, RAD54L, RDM1, RELN, RP1L1, RRM2, S100A5, SACK1D, SCARA5, SCGN, SCN7A, SDC1, SH3GL2, SH3TC2, SIM1, SLC16A12, SLC16A3, SLC17A9, SLC1A2, SLC30A8, SLC4A10, SLC4A11, SLC6A8, SLC7A2, SLC8A2, SLITRK1, SORCS1, SOX11, SPC24, SST, ST8SIA3, STEAP1, STK31, TFAP2A, TICRR, TMED6, TMEM132C, TMEM132D, TONSL, TOP2A, TP73, TPX2, TRIP13, TROAP, TTK, TTR, UCN3, VIPR2, VTN, WFDC3, ZBTB16

Column: medi-100-e24969-s003.xlsx-Sheet1-cluster_2
Genes (184): ACADL, ACTR3C, ACVR1B, AFDN, ALAD, ALB, ALDH3A2, AMBP, AMHR2, AMY1A, AMY2A, AMY2B, APCS, AQP12A, AQP12B, AQP8, ARHGAP18, ARHGEF12, BHLHA15, C10orf120, C10orf71, C1RL, C20orf141, C4BPA, C6, CA4, CALN1, CCDC196, CEACAM7, CEL, CELA2A, CELA2B, CELA3A, CELA3B, CFTR, CLDN10, CLPS, CNDP2, COBLL1, COL24A1, CPA1, CPA2, CPB1, CPN2, CRISP3, CRP, CTRB1, CTRB2, CTRC, CTRL, CTSH, CUZD1, CYB5A, DGLUCY, DHX35, EGF, ENO2, EPS15L1, ERP27, F11, FAAH2, FAIM, FAM117B, FAM171A1, FGA, FGG, FGL1, FJX1, FMO4, FURIN, GATM, GDPD5, GMNN, GMPR, GP2, GPHA2, GRAMD1C, GRB10, GSTA2, GUCA1C, HABP2, HHAT, HOGA1, IFFO2, IFNLR1, IFT27, INSR, IQCK, KCNJ15, KCNJ16, KLF11, LEFTY1, LIMD1, LNX2, LUZP4, MAGI1, MCCC1, MEIS1, MOV10L1, MPP7, MT1G, MT1H, MTARC2, MTUS1, MUC15, MUC6, MYLK2, NEURL3, NOSTRIN, NOTCH2, NR1H4, ONECUT1, OR10G4, OR52N2, P2RX4, PABPC4, PAH, PBX1, PCCA, PDE5A, PDIA2, PHACTR4, PKHD1, PLA2G1B, PMPCA, PNLIP, PNLIPRP1, PNLIPRP2, PRSS1, PTF1A, PTP4A1, RAC3, RASSF9, RBPJL, REG1A, REG1B, REG3A, REG3G, SCGB1C1, SCLY, SCNN1G, SCTR, SEL1L, SENP5, SERPINA3, SERPINA4, SERPINA5, SERPINI2, SFRP5, SHTN1, SLC17A4, SLC25A30, SLC2A2, SLC30A2, SLC38A3, SLC39A14, SLC39A5, SLC3A1, SLC4A4, SLC66A3, SPINK1, SPPL2A, SRGAP1, STXBP3, SWT1, SYCN, TEX11, THSD4, TLCD4, TLR5, TMEM37, TRAM1, TRIM50, TRPV6, TTPA, TYRO3, UBXN2B, UGT2A3, UMOD, UTS2R, WLS, WWC1, ZDHHC2, ZNF33B

Column: medi-100-e24969-s003.xlsx-Sheet1-cluster_3
Genes (190): AADAC, ACTC1, ADGRF1, AGR2, ALDH3A1, ANGPTL5, ANXA10, APOBEC1, ARC, ARL14, ATP1A2, B3GAT1, B3GNT6, BCAS1, BCL2L14, BLK, BTBD17, C19orf33, CA12, CA9, CAPN8, CAPN9, CAPSL, CARMIL2, CASKIN1, CD19, CEACAM5, CEACAM6, CETP, CFAP107, CIDEA, CLDN18, CNR2, CNTFR, COL17A1, CR2, CTSE, CXCL13, CXCL17, CYP2S1, DHRS9, DNAI2, EFNB3, EPN3, EPS8L1, ERN2, EVPL, F7, FAM163A, FCER2, FCRL1, FCRL2, FCRLA, FER1L6, FOXQ1, FRRS1L, FTCD, FUT3, GALNT13, GALNT5, GDF1, GJB3, GPD1, GPR158, GPR179, GPRC5A, GRHL2, GRM7, HAO1, HAS1, HBA1, HKDC1, HMGA2, HSD17B2, IL13RA2, INAVA, IQSEC3, IRX1, ISL1, ITGB6, JAKMIP2, JPH3, KBTBD12, KCNH2, KCNJ6, KCNN4, KHDRBS2, KLHL14, KLK10, KLK11, KNDC1, KRT13, KRT16, KRT7, LAMB3, LCN2, LEP, LINGO3, LOC728392, LRRC4B, MAL, MPP2, MRAP, MS4A1, MSLN, MST1R, MUC1, MUC5B, MUCL3, MYEOV, NDRG4, NECAB2, NELL2, NIBAN3, NLGN4X, NMU, NTS, NTSR1, NXF2, OVOL1, P2RX5, PADI1, PAX5, PCP4, PCSK1N, PDZD4, PDZK1IP1, PIPOX, PLA2G10, PLEK2, PLEKHN1, PPP1R1B, PROM1, PRRT4, PRSS8, PSAPL1, RASEF, REEP2, RGS7, RGS9, RHOV, RIIAD1, RTBDN, SACK1A, SCNN1A, SDR16C5, SERPINA9, SERPINB5, SFN, SFTA2, SH2D3A, SH3RF2, SLC38A5, SLC6A14, SLC6A20, SLC7A10, SNTG1, SPOCK3, ST6GALNAC1, ST8SIA1, STAP1, SULT1C2, SYNGR4, SYT8, TACSTD2, TCN1, TENM1, TFF1, TFF2, THRSP, TJP3, TLCD3B, TMC5, TMEM145, TMEM92, TNFRSF13B, TNMD, TNNT3, TNS4, TOGARAM2, TRIM31, UBE2QL1, UGT1A10, UGT1A6, UGT1A9, UPB1, VPREB3, VSIG1, VSIG2, WNT7A
